Paper: PMC2270845
Source: Rummagene, which extracts columns of genes from supplementary tables. Genes are given as human symbols even where the study used another organism, and not in the table's order.

Column: 1743-7075-5-4.nxml--Symbol
Caption: Table **6**  Significance levels of gene SNPs associated with % body fat change profiles for carbohydrate-restricted (LC) and fat-restricted (LF) diet treatmentsGeneHNMTNPYGYS2PFKLPKLRRARBADIPOR2AGTR2APOE
Genes (28): ADIPOR2 AGTR1 AGTR2 APOA4 APOE CETP GAL GHRL GSK3B GYS1 GYS2 HNMT LEPR LIPF MC3R NPY NPY5R PFKL PFKM PKLR PKM PYY RARA RARB RARG RETN RXRA RXRG

Column: 1743-7075-5-4.nxml--Gene
Genes (27): ADIPOR2 AGTR1 AGTR2 APOA4 APOE CETP GAL GHRL GSK3B GYS1 GYS2 HNMT LEPR LIPF MC3R NPY NPY5R PFKL PFKM PKLR PKM PYY RARA RARB RETN RXRA RXRG

Column: 1743-7075-5-4.nxml--P-value
Genes (9): ADIPOR2 AGTR2 APOE GYS2 HNMT NPY PFKL PKLR RARB
